Paper: PMC9427743
Gene lists read by software from the paper's tables and supplementary files (Rummagene). Names were converted to human gene symbols, whatever the organism studied; row order is not kept.

Column: 41467_2022_32764_MOESM4_ESM.xlsx-Sup_Data_6_Mouse-human-Unnamed_9
Caption: fed mice as well as formerly obese mice (HFD switched to LFD, ‘SW’) (Fig. **1**)  Dataset 1–7
Genes (139): LYZ, GALC, GPR137B, PTPRE, CAP1, MAN2B1, C3AR1, HMOX1, TYROBP, ABI1, LAPTM5, C1QB, MYOF, RNH1, GRN, ACTR3, RGS2, CTSS, SOX13, CD14, MYO1F, IFI16, PLEKHM2, LGMN, SVEP1, LMO2, HEXA, CCL4, MYO1E, ANXA1, FOLR2, CD48, ACTA1, FCER1G, RBP4, CREG1, MRC1, CFH, CPA3, PLEKHB2, FCER1A, MAP3K8, ARPC1B, RGS1, PLEK, IL1RN, HK3, IL10RA, ANXA4, CCL3, LILRB4, ATP6V1B2, KANK3, SEL1L3, PTPRO, IL10RB, ATP6AP2, ATF3, P2RX4, AXL, PI4K2A, PLD3, CASQ2, CTSZ, ARHGAP4, SKAP2, NCF2, PSAP, PLIN2, EVI2B, EGR2, CD83, OAS1, LUM, ARPC2, PCDH7, MMP2, PCNA, PKM, NOS3, REPS2, GPNMB, TIMP1, TNFAIP2, IQGAP1, CAPG, PTPRC, PLXNC1, CTSK, NCF4, GLA, TNFRSF1B, STXBP3, LAMP1, CD37, CLU, CDK18, MCC, MSR1, RUNX2, GADD45B, ITGAV, PLAUR, CD53, CD9, SPP1, LIPA, VAT1, HPGDS, SERPINB1, ITGB2, ADH1C, IRF8, PLEKHO2, HCLS1, BCL2A1, RGS19, CYTIP, ANPEP, CD44, ALOX5AP, PLTP, VSIG4, RGS10, PTPN1, RENBP, LCP1, LAMP2, NRCAM, CYBB, TPP1, LDHB, ATP6V0A1, PLCG2, ALDH3B1, ADCY7, CTSA, IL7R, P2RY14
